Paper: PMC13676781
Gene lists read by software from the paper's tables and supplementary files (Rummagene). Names were converted to human gene symbols, whatever the organism studied; row order is not kept.

Column: NIHMS2201278-supplement-3.xlsx-Table_S10-Unnamed_2
Genes (11): ERBB3, ESR1, FBXW7, KEAP1, KRAS, NRAS, PIK3CA, PTPRD, SMAD4, STK11, TP53

Column: NIHMS2201278-supplement-6.xlsx-Table_S4-Unnamed_1
Genes (66): ALK, AR, ARID1A, ATM, BAP1, BCL2, BRAF, CARD11, CCND1, CDH1, CDK12, CDKN2A, CIC, CREBBP, CTCF, CTNNB1, EGFR, EP300, ERBB2, ERBB3, ERCC2, ESR1, FBXW7, FGFR2, FLT3, FOXA1, FOXO1, GATA2, HRAS, IRF4, KIT, KMT2A, KRAS, LYN, MAP2K1, MAP2K4, MED12, MTOR, MYCN, NOTCH1, NRAS, PDGFRA, PIK3C2B, PIK3CA, PIK3R1, POLE, PPP2R1A, PTEN, PTPN11, RAC1, RET, SETBP1, SF3B1, SMAD2, SMAD3, SMAD4, SMARCA4, SOCS1, STAT3, STAT6, STK11, TET2, TP53, TRAF7, U2AF1, VHL

Column: NIHMS2201278-supplement-7.xlsx-Table_S5-Unnamed_1
Genes (403): ABCB11, ABL1, ACVR1, AKT1, AKT2, AKT3, ALK, ALOX12B, AMER1, ANKRD11, APC, AR, ARAF, ARHGAP35, ARID1A, ARID1B, ARID2, ARID5B, ASXL1, ASXL2, ATM, ATRX, AURKA, AURKB, AXIN1, AXIN2, AXL, B2M, BAP1, BARD1, BCL11B, BCL2, BCL6, BCOR, BCORL1, BCR, BIRC3, BLM, BMPR1A, BRAF, BRCA1, BRIP1, BTK, BUB1B, CARD11, CASP8, CBFA2T3, CBL, CBLB, CCND1, CCND2, CCND3, CCNE1, CD276, CD79A, CD79B, CDC73, CDH1, CDH4, CDK12, CDK4, CDK6, CDK8, CDKN1A, CDKN1B, CDKN2A, CDKN2B, CDKN2C, CEBPA, CHD2, CHD4, CHD5, CHEK2, CIC, CIITA, COL1A1, COL2A1, COP1, CREBBP, CSDE1, CSF1R, CSF3R, CTCF, CTNNA1, CTNNB1, CUL3, CUX1, CXCR4, CYLD, DCC, DDR2, DICER1, DIS3, DNAJB1, DNMT1, DNMT3A, DNMT3B, DOCK8, DOT1L, E2F3, EED, EGFR, ELF3, EP300, EPAS1, EPHA3, EPHA5, EPHA7, EPHB1, ERBB2, ERBB3, ERCC2, ERCC5, ERCC6, ERF, ERG, ERRFI1, ESR1, ETV4, ETV5, ETV6, EXO1, EXT2, EZH2, FANCA, FANCC, FANCD2, FANCE, FANCF, FANCG, FANCI, FAT1, FBXW7, FGF19, FGF3, FGFR1, FGFR2, FGFR3, FGFR4, FLCN, FLT1, FLT3, FLT4, FOXA1, FOXL2, FOXO1, FOXP1, FUBP1, FUS, GALNT12, GATA1, GATA2, GATA3, GATA4, GATA6, GEN1, GLI1, GLI2, GLI3, GNAS, GRM3, GSK3B, H1-2, HABP2, HELQ, HGF, HLA-A, HNF1A, HOXB13, HRAS, IDH1, IFNGR1, IGF1R, IGF2, IKBKE, IKZF1, IL7R, INHA, INHBA, INPP4A, INPP4B, INPPL1, INSR, IRF4, IRS1, IRS2, ITK, JAK1, JAK2, JAK3, KAT6A, KAT6B, KDM5C, KDM6A, KEAP1, KIT, KLHL6, KMT2A, KMT2B, KMT2C, KRAS, LATS1, LATS2, LYN, LZTR1, MAGI2, MALT1, MAP2K1, MAP2K2, MAP2K4, MAP3K1, MAP3K13, MAPK1, MAX, MCL1, MDC1, MDM4, MECOM, MED12, MET, MGA, MITF, MLH1, MLH3, MSH2, MSH3, MSH6, MST1R, MTOR, MUTYH, MYBL1, MYCL, MYCN, MYH9, NBN, NCOR1, NEGR1, NF1, NF2, NFE2L2, NFKBIA, NFKBIZ, NIPBL, NKX2-1, NOTCH1, NOTCH2, NOTCH3, NOTCH4, NRAS, NRG1, NSD1, NTRK1, NTRK2, NTRK3, NUP93, NUTM1, PAK1, PARP1, PAX7, PBRM1, PDCD1LG2, PDGFRA, PDGFRB, PGR, PHF6, PHOX2B, PIK3C2B, PIK3C2G, PIK3C3, PIK3CA, PIK3CB, PIK3R1, PIK3R2, PIK3R3, PIM1, PLCB4, PLCG2, PLK2, PML, PMS1, PMS2, POLE, POLQ, POT1, PPM1D, PPP2R1A, PPP6C, PRDM1, PRDM14, PREX2, PRF1, PRKAR1A, PRKCI, PRKD1, PTCH1, PTEN, PTPN11, PTPN14, PTPRD, PTPRS, PTPRT, RAC1, RAD21, RAD50, RAD51D, RAD52, RAF1, RARA, RASA1, RB1, RBM10, RET, RHBDF2, RHOA, RICTOR, RIF1, RIT1, RNF43, ROBO1, ROS1, RPS6KA4, RPTOR, RTEL1, RUNX1, RUNX1T1, SDHA, SDHB, SETBP1, SETD2, SF3B1, SH2B3, SHQ1, SLIT2, SLX4, SMAD2, SMAD3, SMAD4, SMARCA2, SMARCA4, SMARCB1, SMARCD1, SMC1A, SMC3, SMO, SOCS1, SOS1, SOX17, SOX9, SPEN, SPOP, SRC, SRSF2, STAG2, STAT3, STAT5A, STAT5B, STAT6, STK11, SUFU, SUZ12, SYK, TAF1, TBX3, TCF3, TCF7L2, TEK, TENT5C, TERT, TET1, TET2, TFE3, TGFBR1, TGFBR2, TNFAIP3, TNFRSF14, TOP1, TOP2A, TOPBP1, TP53, TP53BP1, TP63, TRAF2, TRAF7, TSC1, TSC2, TSHR, U2AF1, UPF1, USP28, USP8, VHL, WRN, XIAP, XPC, XPO1, XRCC2, YAP1, YES1, ZFHX3, ZNF217, ZNF703, ZNRF3, ZRSR2

Column: NIHMS2201278-supplement-10.xlsx-Table_S8-Unnamed_1
Genes (94): AKT1, AMER1, APC, ARAF, ASXL1, ASXL2, ATM, B2M, BAP1, BCOR, BCORL1, BCR, BRAF, CBL, CCND1, CCND3, CD79B, CDH1, CDK12, CDKN2A, CREBBP, CTCF, CTNNB1, DNMT3A, EGFR, EP300, ERBB2, ERBB3, ERCC2, ESR1, EZH2, FAT1, FBXW7, FGFR1, FGFR2, FOXA1, FOXL2, GATA3, GNA11, GNAQ, GNAS, GSK3B, HLA-A, HRAS, IDH1, IDH2, IKBKE, KEAP1, KIT, KRAS, LATS1, MAP2K1, MAPK1, MED12, MGA, MTOR, NF1, NFE2L2, NOTCH1, NOTCH2, NRAS, PBRM1, PIK3CA, PIK3CB, PIK3R1, POLE, PPM1D, PPP2R1A, PTEN, PTPN11, RAC1, RAF1, RARA, RET, RHOA, RIT1, RNF43, RXRA, SF3B1, SMAD2, SMAD3, SMAD4, SMARCA4, SOX9, SPOP, STAT3, STK11, TCF7L2, TET2, TGFBR2, TP53, TRAF7, U2AF1, VHL

Column: NIHMS2201278-supplement-11.xlsx-Table_S9-Unnamed_1
Genes (23): BRAF, CDH1, CDKN2A, CREBBP, CTNNB1, EGFR, ERBB2, ERBB3, ERCC2, ESR1, FBXW7, FOXA1, GNAS, KEAP1, MAP2K1, NFE2L2, PIK3CA, PIK3CB, SMAD4, SMARCA4, SPOP, STK11, TP53
